Paper: PMC11047437
Gene lists read by software from the paper's tables and supplementary files (Rummagene). Names were converted to human gene symbols, whatever the organism studied; row order is not kept.

Column: fphar-15-1389440.nxml-TABLE_4-Gene_name
Genes (16): BIRC5, SKA1, KIF18A, CCNB1, AURKB, MKI67, CENPA, PLK4, KIF23, CDCA2, KIF11, CCNA2, CEP55, PLK1, CENPE, HJURP
